Gene lists read by software from the paper's tables and supplementary files (Rummagene). Names were converted to human gene symbols, whatever the organism studied; row order is not kept.

Genes (13): CD14, CD19, CD2, CD34, CD38, CD4, CD7, CLEC12A, GYPA, IL3RA, MME, NCAM1, THY1
Column: JCMM-22-2311.nxml--MoAb
Caption: 37°C water bath and resuspended in RoboSep Buffer (StemCell Technologies, Vancouver, BC, Canada) with **1**  Applied fluorochrome‐conjugated monoclonal antibodiesCD45RACLEC12ACD38CD2CD3CD4CD7CD8aCD10CD11bCD14CD19CD20CD56CD235aCD123CD34CD90

Paper: PMC5867061
